Source: Rummagene, which extracts columns of genes from supplementary tables. Genes are given as human symbols even where the study used another organism, and not in the table's order.

Genes (5): C2, C3, C4A, C5, C6
Column: polymers-15-02157.nxml--Polymer_1
Caption: 2 for the polymers based on the (a) NBF/COE and (b) NBFD/COE monomer pairs. **Table 3**  Thermal and surface properties of homopolymers and NBF–COE (C1–C4, M1–M3, D1) and NBFD–COE (C5,C6, M4, D2) copolymersC1C2C3C3aC4C5C6M1M2M3M4

Paper: PMC10180767
